Gene lists read by software from the paper's tables and supplementary files (Rummagene). Names were converted to human gene symbols, whatever the organism studied; row order is not kept.

Genes (6): CD27, CD8A, CD69, CCR6, CD19, CD4
Column: IJMR-161-3-287.nxml-Table_II-Antibody

Paper: PMC12066133
